Paper: PMC12399431
Gene lists read by software from the paper's tables and supplementary files (Rummagene). Names were converted to human gene symbols, whatever the organism studied; row order is not kept.

Column: 41388_2025_3495_MOESM1_ESM.pdf-10-ALDOA
Genes (22): PFKL, ACAA1, PFKM, ALDOC, ECI1, PFKP, G6PD, CPT1C, TKT, TALDO1, GLYCTK, MECR, ACAT2, PGLS, ACACB, ACADS, MCAT, GPI, RPE, ACSL5, PGD, ACOX3

Column: 41388_2025_3495_MOESM1_ESM.pdf-10-ACLY
Genes (27): CCNE2, PCK2, MYBL2, IGFBP3, HRAS, ACO2, CCNB2, MDH2, FOXM1, IDH2, CDKN2B, DLST, EIF4EBP1, OGDH, CDK2, CDK4, E2F2, E2F1, SDHA, CCNA2, IDH3G, OGDHL, CCND1, SDHB, PC, PIK3R3, IDH3B

Column: 41388_2025_3495_MOESM1_ESM.pdf-10-Unnamed_7
Genes (39): COX11, COX8A, CYC1, ATP6V1B2, COX6B1, MT-ATP8, ATP5ME, NDUFS1, NDUFS8, NDUFB4, ATP5MG, ATP6AP1, NDUFA11, NDUFB11, COX5B, ATP6V1A, LHPP, ATP6V0B, NDUFB9, ATP5F1D, NDUFA13, ATP5MF, COX17, NDUFB7, NDUFA5, ATP6V0D1, NDUFA3, MT-CO1, NDUFA2, ATP6V0E2, ATP6V0C, ATP6V1F, ATP5MC1, COX4I1, NDUFB10, NDUFA7, NDUFS6, NDUFV1, NDUFS7

Column: 41388_2025_3495_MOESM5_ESM.xlsx-Correlation_with_genes-PALOMA2_gene_id
Genes (46): MYBL2, ALDH4A1, ATF6, PRKAR2A, SLC15A2, ESR1, EGFR, NAIP, CDH2, GSR, CREB5, ERBB2, FANCA, DNAJC17, BUB1B, MTOR, PTEN, NCK2, EAF2, IL12B, ASPM, ACSL5, CCNE1, CX3CR1, NF1, SP1, FMO5, EXO1, ENO1, EPS8, ODC1, PDZK1, RUNDC1, HHAT, ALDOC, CYP2U1, TPX2, GTSE1, GPI, CDCA7, NES, AKT1, TNFRSF21, RRM2, HIF1A, SLC7A5

Column: 41388_2025_3495_MOESM7_ESM.xlsx-qMTA_gene_targets_Palbociclib-Gene_Target_Name
Genes (1099): ADSL, SLC15A1, INPP5D, SCP2, SLC5A2, PTGS1, LAP3, HPRT1, SLC25A5, NDUFB2, AOC1, B3GALNT2, DGKA, B3GNT2, PIK3C2A, SLC25A6, PLCG2, CHKB, LIPA, SLC27A1, GALNT2, ME2, PPA1, DECR1, PTGES, ENO3, HSD17B12, CPT1B, SLC36A4, ACP6, NADK, MCCC2, SDR42E1, PLA2G4A, SLC36A1, SLC2A12, IMPA2, HEXD, MDH2, FADS3, NDUFC2, BDH2, SOD2, SLC29A1, ITPKC, ATP5PO, PTGES3, PYGL, GMDS, PLA2G12A, ATP8A1, B3GALT5, SOAT1, SLC17A5, ATP5MC2, GBA1, PANK4, DAGLB, SLC8A2, ST3GAL6, TK2, FADS2, CDS1, ALDH1B1, MCEE, ACSBG2, SLC2A1, C1GALT1, AUH, ATP5ME, B3GNT9, PTGES2, MT-ND4L, ACYP2, PLD2, UPP1, CERS5, CYB5R3, GPX4, ATP6V0A1, PNPO, PHGDH, TM7SF2, SLC38A1, UAP1L1, INPPL1, B3GALNT1, CYBRD1, ATP6V1C2, TKT, IDH3G, NSF, SLC1A4, SLC27A6, PANK3, PRDX2, FOLR1, SLC1A5, CS, MTHFS, SLC35B2, CHPF2, SLC23A2, DGAT2, SGPL1, DGKE, ATP5MG, TUSC3, ECI1, LDHB, PSAP, PCYT1A, PLA2G6, DLST, AK4, CERT1, GATM, ASRGL1, CAD, ACO1, SLC25A37, NDUFA5, CYP4F22, GLRX2, H6PD, SLC51A, HPD, NDUFB5, PIGM, ENTPD1, GUSB, ARSB, HSD17B8, RPP14, GALNT10, COX6B2, SLC20A1, SLC5A3, SLC5A1, ALDH6A1, GLA, OGT, NDUFS2, ATP5F1B, FADS1, DCTD, MDH1, AGK, ATP6V0B, RPIA, ELOVL1, DCTPP1, GMPR2, PLCG1, ALDH1A3, NME2, HIBADH, ACADVL, CMPK1, GPAT4, NT5C2, PRDX1, PIP4K2A, AGPAT5, PNP, SLC9A5, ACSL1, FECH, PGAM1, SLC38A2, DHODH, B3GNT3, CYP51A1, GPX1, SULT1A3, UQCRFS1, AACS, B4GALT5, NME3, PI4KB, B3GALT6, SLC12A7, SLC25A17, PIP5KL1, SLC25A16, NDUFA7, SLC25A11, GALT, SUCLG2, ATP2B1, IDI1, SPTLC3, SLC1A1, PTGS2, AOC3, SOD1, CPOX, MDP1, ADCY7, ITPK1, NDUFS1, HSD17B10, SLC26A7, IDH3B, SPTLC2, PAFAH1B2, SLC25A28, MTHFD2L, IMPDH2, GCAT, COX7B, ALDH3B1, NDUFB10, CTH, CEPT1, NDUFA2, MAT1A, COX8A, ATP6V1D, ABCC3, CYP4A11, SYNJ2, CYP2E1, GPX8, CHKA, ST3GAL5, NDUFB4, CANT1, ALG5, GALK1, LIPE, UQCRB, CRLS1, NT5DC3, COX6B1, ADCY6, CHST11, B4GALT4, CHST3, NDUFV3, ABCC5, CYP4F3, FAAH2, GALE, ECI2, SLC6A9, UEVLD, KDSR, SPR, CYP24A1, SHMT2, COX8C, NDUFV2, GBA2, FLAD1, COX7C, SDHA, SCARB1, PIK3C3, NMNAT1, GLT8D1, SLC26A2, B3GNT4, UGCG, B3GAT3, SLC26A1, GNPNAT1, MTMR2, ASAH1, SLC38A3, ALDH1A2, DUSP11, NDUFA10, BPGM, SGPP2, CERS6, GMPR, SLC5A6, SGPP1, SAT2, CMPK2, FGGY, HEXA, SLC52A2, RPE, ETFA, IDS, SLCO3A1, CYP4F12, ETFDH, KYAT1, ATP5PD, TECR, OAT, PFKFB3, PANK2, SLC7A1, CSGALNACT2, PAFAH2, CYP2J2, LDHA, ATP6V1B2, PAPSS1, SLC25A19, GMPPB, LBR, TBXAS1, HSD11B2, AMDHD2, ATP1B1, MSMO1, GOT2, MCCC1, ITPA, HSD17B11, CA12, ENTPD2, RWDD2A, ETFB, KHK, BCKDHA, CYP3A5, B4GALT1, ADCY3, GPCPD1, MAT2A, CA14, ATP5F1C, ETNK1, GAMT, ATP6V0D1, SLC25A13, ACADSB, GPAM, UCKL1, B4GALT6, SLC12A6, MMUT, SDHD, CHST14, IP6K1, SLC19A1, IDH3A, PHPT1, ADSS1, PGM2, ATP6V1A, HMGCS1, SLC4A7, P4HA3, UROS, ME1, AGPAT1, SLC12A4, ACOX2, ALAS1, ACOX1, HSD11B1L, PMM2, NT5E, SLC27A2, PGM3, NDUFB9, MT-CYB, GLUD1, AKR7A2, PTPMT1, IMPA1, FDPS, ADCY9, B4GALT7, NME7, PCBD1, UQCRC1, PIGB, AOC2, ACSL3, PDE4B, LPIN2, COQ2, CKMT1B, DHFR, ALDH9A1, MPST, HMBS, COX5A, CKMT1A, CTPS2, LHPP, ALDOA, SLC16A10, SLCO1B3, SLC6A6, PEMT, ATP6V1C1, PI4KA, NDUFB7, PRPS2, ABCB6, SPHK2, PLCB4, SPTLC1, PGS1, MT-ND5, FPGS, GPT2, SLC25A20, COQ6, COQ7, FTH1, GALNT12, SQLE, GGT7, SMPD1, PRPS1, PLCD4, DGKD, PRDX6, ATP6V0C, PIP5K1A, HIBCH, MT-CO2, OXSM, PTEN, MAOB, SULT2B1, MT-CO1, NEU3, BSG, PGD, LPIN1, NUDT12, NDUFS4, UROD, LRAT, PPCDC, PLPPR2, NDUFA9, B4GALT3, CSGALNACT1, ALDH7A1, NDUFA8, B3GNT5, ADK, SLC25A12, FTL, AGPAT4, SC5D, ACSS2, SLC26A11, DGKZ, ST3GAL4, UCP2, B4GAT1, AGPAT3, B3GNT7, COXFA4, ENPP1, SLCO4A1, SMS, EHHADH, FABP5, PLD6, PIK3CB, A4GALT, HACD1, PMVK, SLC25A21, ATP5MC3, ADI1, GLO1, SORD, PYCR3, NDUFB3, LCAT, GLS, MAOA, CP, ATP11C, NDUFB1, MT-ND1, XYLB, HADHB, UMPS, SLC3A2, HADHA, PLCD1, GNS, NANS, UCK2, PLPP1, CYC1, INPP4A, HTATIP2, PDHB, PPCS, GCH1, TCIRG1, HKDC1, ATP1A1, NSDHL, SLC29A4, MBOAT1, FUT3, CHSY3, B3GLCT, ST3GAL1, AKR1B1, CYB5R1, HSD17B7, GYS1, ACOT8, ABAT, SLC1A3, NOS3, PGM1, ACSL4, PAFAH1B3, TBCB, BTD, ACSL5, SLC17A7, AHCYL1, MLYCD, AMD1, NME6, DLAT, GFPT2, INPP5J, GCNT3, PNPLA4, GPD2, CPT2, DTYMK, IP6K2, SLC16A1, SDSL, ATP1A3, PYCR1, CERS2, G6PC3, PNPLA2, ALDH2, RBKS, CAT, HYAL3, PANK1, SGMS2, AGL, MVK, GAD1, IREB2, ACAA1, SLC29A2, ACADS, SLC35D1, EPHX2, RFK, GALNT11, DGKH, PXDN, HAGH, GNPDA2, ACO2, GMPS, PC, UGGT2, PAPSS2, NDUFS7, PYGM, ECHS1, AADAC, HK1, NDUFV1, COX5B, TMEM91, HMGCR, CRAT, LPIN3, LTA4H, MPC1, STS, UGP2, CBR4, ATP8B1, HACD2, HSD17B14, HDC, SLC38A5, BLVRB, ENO2, PDE8A, GLYCTK, FNTB, FUT4, SLC43A1, SLC35A2, AMPD3, INPP5F, SLC27A4, SLC25A26, GSR, NAGK, SLC4A5, IDUA, SRM, PISD, VNN1, MTMR8, CLYBL, PAFAH1B1, NMNAT3, PLCE1, VNN2, COX7A2L, DECR2, GALNT14, PPA2, GALNT6, AASS, ALDH18A1, GALNT1, ABCB1, PLCB3, UGDH, EBP, AHCY, PIK3CD, SLC25A10, GDA, COX4I2, ARG2, POGLUT1, UST, GRHPR, PIKFYVE, ALDH3A2, DHRS2, DBT, MT-ND3, IMPDH1, FAM20B, LIPG, RRM2, COX7A1, SLC29A3, UQCRC2, ATP6V0A2, MTMR1, HADH, ENO1, TPI1, G6PD, HLCS, INPP4B, ACAA2, SLC25A29, NDUFB11, MTMR14, SCD5, MT-CO3, SHMT1, CA2, GMPPA, PLA2G4B, DEGS1, PEPD, PLPP3, ATP6V1E2, PPT2, TNS2, HK2, HEXB, PLD3, SACM1L, HACD3, ABCD1, MTMR6, PAICS, NDUFAB1, HIGD2A, ASNS, AMT, SLC20A2, B4GALT2, MTAP, PLPP6, INPP5B, CMAS, DOLPP1, COASY, ALDOC, AK1, AK2, ACP5, IDH1, PFKL, RRM1, SLC25A27, PNPLA3, SLC35A3, ACYP1, POFUT4, ACAD9, SLC16A3, INPP5A, NDUFB8, NT5C, FABP6, PLCB1, SGMS1, PIGV, PLPP5, PSAT1, DGUOK, ACER3, HSD3B7, UQCRQ, MVD, SLC25A14, ITPKB, ECH1, NUDT5, GPD1, PFKM, SLC4A2, DUOX1, GLTP, GPX3, PDE4A, FN3KRP, GLB1, PAH, CHST6, PPT1, FUT1, CTPS1, LCLAT1, TYMS, SLC37A1, MIA3, SLC7A11, PDE7A, GBE1, SLC2A6, SLC9A1, ABCA3, SLC2A9, QDPR, ALG10, NDUFA3, DMAC2L, MYO5B, ADH5, PDXK, SLC16A7, NDUFA11, BPNT1, PYCR2, DHCR7, NAGS, PLA2G7, HAGHL, UAP1, TK1, UCK1, STARD3, MTR, MTHFD2, CA9, DGKQ, COQ3, ACP7, ATP5F1E, THTPA, HMGCL, PIK3C2B, ATP6V0E1, UQCR11, RDH14, SUOX, ELOVL6, CDS2, GLUL, ACP1, RRM2B, POMGNT1, ASAH2, BCAT2, CTSA, ATP5PB, PLCH1, ALDH5A1, SLC37A4, GART, TPK1, ABCG2, NQO1, DHRS4, CA13, CNDP2, PRDX3, SLC25A15, NDUFS5, GFPT1, MAT2B, B4GALNT1, ENOPH1, ST6GALNAC2, CPT1C, PIK3CA, PECR, ATP5PF, AK7, STT3A, ETNK2, XYLT2, HMOX2, PLCD3, FIG4, COX6C, RPL14, COX7B2, SLC2A13, BDH1, MECR, TST, GALNT4, AQP3, ACY1, GALNT7, NDUFB6, ATP5MGL, CYP4F11, IDH2, MBOAT2, DHCR24, TALDO1, ST3GAL2, ACACA, ACER2, INPP1, PTS, COX6A2, DCK, SLC25A4, GGT1, SLC35D2, GPI, PGK1, MINPP1, PKM, NAGA, ACOT7, PPAT, PDHX, GNPDA1, ATP5F1A, NEU1, PTGR3, MTHFD1L, PIK3R1, PFAS, SDR16C5, HSD17B4, CA5B, COX6A1, LSS, CYB5R2, XYLT1, SUCLG1, NDUFA6, ACADM, GLT8D2, SLC6A8, PI4K2A, ATP6V1E1, AADAT, SLC35C1, UQCRH, PYGB, PDE9A, MAGEA2B, PPOX, NME1, AGPAT2, B4GALNT3, SLC27A5, SELENOI, NDUFA13, GALNT13, DLD, GALNT3, NPR2, PGLS, SLC9A2, AQP1, CYP2S1, CHST7, SYNJ1, CHSY1, ACP2, PTPDC1, SLC7A6, COX7A2, ATP6V1G2, ATIC, SLC43A2, NDUFA1, MT-ND2, ALAD, POFUT3, ACAT2, PTDSS1, PIP4K2C, SLC19A2, COX4I1, NAMPT, PPIP5K1, PDE2A, PIK3R2, SMPD2, DBI, CBR3, ACSM3, FDFT1, GALK2, SLC27A3, CYP2U1, SLC4A3, ENTPD6, PFKFB2, SLC7A2, ST3GAL3, PIP4K2B, ATP6V1H, NMRK1, ELOVL7, ACOX3, CDIPT, DUT, PDE5A, SLC52A3, PFKP, SCD, MGAT5B, MTHFR, FH, ABCC2, ATP5MC1, RDH13, ACLY, ACAD8, SLC24A1, AMPD2, CERS4, PLCB2, CPT1A, ATP5F1D, ENTPD5, SLC46A1, IVD, PSPH, MT-ND6, MPI, ASS1, ENTPD4, NDUFS6, SLC12A2, GGT5, ATP8B2, QTGAL, PTDSS2, GOT1, ADA, PGM2L1, STT3B, PLPBP, ISYNA1, SLC2A8, CTDSPL2, NOL9, SULT1A1, PMM1, CDA, PMPCA, NDUFA12, ASL, RDH10, P4HA2, DERA, AKR1A1, NANP, B4GALNT4, GAPDH, DGKG, ATP6V1F, BLVRA, ATP11A, GALNS, HMOX1, ELOVL3, SLC35B4, GLDC, INPP5E, UQCR10, ODC1, SLC4A8, SDHC, NIT2, MDH1B, P4HA1, GCSH, SLC35A1, GYG1, NT5C3A, PFKFB4, SMPD4, GNE, SLC25A22, MPC2, SLC2A11, CHPT1, PDHA1, PLD1, ATP5MF, PDE3B, ABCC1, ATP1B3, PDXP, DGAT1, GGH, NDUFC1, ACAT1, SDHB, CTBP1, PLPP2, GGPS1, UPRT, OGDH, ADSS2, SULT4A1, SULT1C2, ACACB, GUK1, PLCXD2, GCNT1, NDUFS8, ABHD5, PIK3R3, SLC25A1, CYB5D1, ADO, SLC26A6, PPIP5K2, CKB, MT-ND4, DCXR, CHPF, MTHFD1, ATP2B4, UGGT1, ELOVL5, SLC2A3, GLRX, SLC7A8, APRT, CERK, NDUFS3, PRODH, ATP6V1G1, FASN, PXYLP1, TXNRD1, BCKDHB, PON3, PIP5K1C, FN3K, SLC7A5, SLC22A5, PCYT2, UXS1, AK3, ALDH4A1, HAS3, RHBG, NME4, SAT1, NT5M, NADSYN1, COQ5, TYMP, ABCD3, GALNT5, ALOX5, GFUS, WWOX, GCK, PCK2

Column: 41388_2025_3495_MOESM7_ESM.xlsx-qMTA_gene_targets_Telaglenastat-Gene_Target_Name
Genes (1068): ELOVL3, MTHFS, GPAT4, SHMT1, ATP6V1C2, KDSR, ECI1, SMPD1, NDUFA13, SDHB, PRPS1, MTMR6, ATP8A1, B3GALNT2, SLC7A6, MCEE, XYLT2, ATP5PO, CA2, PTPMT1, CAD, HSD3B7, DGKE, GMPPA, GNS, MAGEA2B, TBCB, COX4I2, PGM2L1, SLC25A11, PXDN, NDUFS4, COX6B1, B3GNT2, CA14, RRM2, GALNT4, SLC26A11, OGDH, SQLE, SLC43A2, MT-ND3, UQCRC2, NDUFA12, TNS2, SLC35B4, FECH, PNPLA4, HIBADH, PIP5KL1, SLC5A6, PMVK, PEMT, PDE2A, ENTPD1, HAS3, IP6K2, NDUFA11, CPOX, PCK2, ADI1, B3GLCT, EHHADH, PRDX2, MT-ND4L, COX7C, FH, WWOX, PISD, SLC7A8, ABCC1, SLC3A2, NDUFS6, BPGM, ECI2, INPP5E, CS, ATP6V1G2, ATP11C, NME6, PDHB, TPI1, ACSM3, IDUA, ABCG2, MIA3, PSPH, ENO3, DUT, ALOX5, NAGA, AASS, GBA1, PLPP2, COX6A2, SGMS1, UMPS, UPP1, SLC8A2, GLYCTK, SULT1C2, CA13, PGK1, POMGNT1, GAPDH, CDS2, PEPD, NDUFV3, SLC35D1, RRM2B, INPPL1, SLC36A1, SLC2A1, P4HA1, NADSYN1, MTAP, SLC38A2, LDHA, GPD1, SLC2A11, DCXR, MBOAT2, ACOX3, ECH1, SGPL1, B3GNT9, PDE9A, HIGD2A, PLCB1, ACSL5, SLC38A5, ADCY9, SLC26A1, GALNT12, RFK, PRPS2, SUCLG1, OAT, SLC1A1, NANS, ENTPD2, PCYT1A, SLC12A4, IDH1, HEXB, GGT7, COX7B, SHMT2, IDH3A, DHRS2, AOC3, NDUFA2, GAD1, ELOVL6, CYP24A1, FUT4, SULT4A1, NDUFA9, TYMP, ADSL, MTHFD1, MAOB, SLC27A3, B3GAT3, ARSB, SLC2A3, GPX1, COXFA4, PIP4K2B, PIK3C2A, PNPLA2, ATP5F1B, RDH13, SLC12A2, MTMR2, NEU3, B4GALT6, ACSL3, SDR16C5, ALDH3A2, CYP2U1, SLC12A6, ACOX2, PKM, SUCLG2, ST3GAL3, COX7A1, ETNK2, ATP5F1D, ISYNA1, PAFAH1B3, ALDH1B1, UQCRQ, PLD3, NEU1, ENO1, AK4, CSGALNACT2, ACO1, INPP5B, AOC1, HTATIP2, SLC29A2, PLPP3, GALNT1, ACADSB, UAP1L1, ACP6, NDUFB6, COX6B2, FABP6, GCNT1, MMUT, PANK1, ENPP1, RPP14, SLC25A15, SLC27A2, HADHB, TK1, ADA, ASAH2, RDH10, UPRT, UQCRB, PIP5K1A, ACAD8, QDPR, GGPS1, ATP6V0E1, ALDH7A1, SCD5, B4GALT4, PAPSS1, COX5B, PLCB3, UGP2, AGL, IDS, FPGS, COASY, SLC2A13, ATP6V0D1, SLC19A1, AQP1, LSS, DGKD, PLPP1, DECR1, PLCB4, DHRS4, UQCRC1, DCTPP1, UGDH, FTL, CRAT, SLC23A2, IMPA2, SMPD2, COQ5, CMPK2, NPR2, PMM1, NDUFC1, FDFT1, PPAT, SLC25A1, NSDHL, DGUOK, HK1, SYNJ2, GUK1, SCP2, GMPR, INPP5D, MVD, AUH, IMPA1, CDA, XYLT1, IDH2, POFUT4, GFPT2, NME1, XYLB, CPT1B, SLC25A20, CBR3, PTGES3, ETFDH, ENTPD4, RBKS, PLCXD2, DGKA, FDPS, SLC27A1, PDE4A, PCBD1, GBA2, ATP11A, IVD, ACSL1, DGKG, ACOX1, INPP4A, NT5DC3, ATP6V1A, COX7A2L, UGGT1, MLYCD, PCYT2, SGPP2, ACADVL, ACP7, ELOVL1, SLC25A5, SLC17A7, AKR1B1, ADSS1, PLCB2, CYB5R2, DERA, G6PC3, AMPD3, SLC24A1, SPTLC1, PLCG2, PSAT1, HSD17B8, UQCRH, NDUFAB1, PIGB, GUSB, PGD, SLC38A3, GLA, PLA2G12A, GYG1, BLVRB, SRM, NAGK, SPHK2, HLCS, ACAA2, ADK, MTHFD2L, AMPD2, GFUS, ALDOC, SLC29A4, SLC9A1, MSMO1, PGM1, CKB, ATP5PD, NT5C, PMM2, PIK3R3, CP, GDA, CHST6, GLT8D1, B3GALT5, CERK, CYBRD1, AK3, AGK, NDUFB1, PTDSS2, PLA2G4A, FGGY, CA9, NDUFS3, SLC4A7, PLCH1, ENO2, SLC2A12, B4GALT7, SLC25A22, PTGES2, LCLAT1, GRHPR, SLC20A2, SLC29A3, TBXAS1, ETFA, PDE4B, GALNT2, NANP, NOL9, NT5C2, SLC26A2, SLC20A1, AOC2, SDHD, SLC5A3, SLC16A3, NDUFB7, PFKFB4, SLC35A2, P4HA2, PPOX, SDHA, ACY1, AGPAT1, PDHX, IREB2, PLPP6, GLUL, FADS3, PLD1, CNDP2, PYCR1, HACD2, PANK2, LRAT, AHCYL1, BDH2, ABCC5, GALNT5, SLC35A3, ARG2, MPC2, PDXP, PLPP5, SLC38A1, NDUFA6, CEPT1, GGH, PGAM1, B4GALNT3, GALNT14, ACAD9, RWDD2A, ATP6V0A1, QTGAL, CDS1, HACD3, ATP5F1A, NDUFC2, GMPR2, SDSL, ATP5F1C, B3GNT4, GGT5, TUSC3, CPT1A, NADK, PIK3CD, ADO, TST, SLC17A5, ACP1, AADAT, CYP4F11, NDUFA7, DGKQ, NME2, ATP5PB, GPT2, PNPLA3, PAPSS2, ALDH5A1, SLC16A10, ALDH1A2, AGPAT2, MAT1A, DUSP11, GALK2, ITPKB, SCD, B3GNT5, MTHFR, NME4, PNPO, PFKM, INPP1, GNPNAT1, MTHFD1L, DCK, CYP3A5, LTA4H, SLC26A7, B3GALT6, COX8C, SLC7A2, ATP5ME, HKDC1, PLPBP, SMS, ABCB6, SLC7A1, PIP4K2C, PIK3CB, COX6C, DGAT1, STT3A, TYMS, ATP5MC2, SORD, DCTD, CYP2S1, COX4I1, ATP5MF, BLVRA, DGAT2, PIGM, B3GNT7, PFAS, SLC36A4, B3GNT3, UCK1, CHPF2, SLC25A19, FOLR1, DOLPP1, SPTLC2, BDH1, ST3GAL2, PHGDH, SLC25A29, MT-ND1, UGCG, NUDT5, ASL, PTGS1, AMT, CAT, ATP5PF, CHSY3, ST3GAL5, NDUFS1, ATP6V1G1, PPCDC, SLC25A28, MVK, UCKL1, HSD17B14, CSGALNACT1, BSG, HEXA, SLC15A1, ST6GALNAC2, PECR, GPAM, CERS5, SLC5A2, ACAA1, CHST3, FN3KRP, LPIN2, BCKDHB, SYNJ1, INPP4B, CHST7, GALNT3, SLC7A11, MDP1, SOD1, INPP5J, DHCR24, GALNT13, ST3GAL6, FN3K, PPA1, CA12, ELOVL5, ABCD3, MTHFD2, PIK3CA, SLCO3A1, HSD11B1L, FAM20B, AQP3, SDHC, ATP5MC3, NT5M, SLC37A1, UEVLD, SUOX, CTPS1, FAAH2, ATP6V1E2, UQCR10, ALDH2, GLDC, SLC22A5, GLRX2, PFKL, ABCB1, NDUFB2, HACD1, CTDSPL2, COQ3, HAGH, SLC25A4, ACSS2, CERS4, HMGCS1, B4GAT1, CTH, SLC25A27, ATP1A3, ME2, RPL14, ENOPH1, FUT3, GOT2, GALNT7, CYP2J2, ATP6V1E1, GFPT1, MDH1, CA5B, MT-ND2, CYP4F12, NDUFV1, PIK3C2B, PYGM, DAGLB, SLC25A16, SLC25A6, ALAS1, COX7B2, EBP, SLC43A1, CHKA, UXS1, C1GALT1, MBOAT1, LPIN3, SLCO4A1, NMRK1, HSD17B12, ACACA, MPST, PXYLP1, ATP2B1, HADH, ATP1B1, PIGV, PLA2G7, GYS1, NDUFB8, LIPA, ATP6V1F, BCAT2, ATP6V0C, ACSBG2, CKMT1A, ADH5, ST3GAL1, CPT2, HMOX1, COQ2, ASRGL1, PIP4K2A, ABCC2, TALDO1, SOAT1, MT-ND4, UGGT2, ODC1, MT-CYB, IP6K1, SLCO1B3, PLCD4, RPE, MECR, TXNRD1, TM7SF2, SOD2, DLST, SLC6A8, IMPDH2, ABAT, AGPAT3, NMNAT1, FIG4, NME7, CHKB, MT-CO3, STARD3, CDIPT, ENTPD5, ACSL4, PIK3R2, NQO1, HSD17B4, SLC52A2, SCARB1, RPIA, GATM, MDH2, ITPKC, PDHA1, COX7A2, UCP2, PPCS, SGPP1, UROS, GLB1, NDUFS2, MTMR1, AMD1, ATP8B2, CMAS, CKMT1B, UQCR11, TMEM91, AHCY, GCK, ACYP2, AGPAT5, SLC7A5, ACOT7, LPIN1, GLUD1, PYGB, SLC16A7, IMPDH1, SLC25A17, VNN2, PNP, GMDS, SULT1A3, PLD6, GALNT11, SLC37A4, SAT2, ATP6V1B2, MINPP1, GBE1, ATP1A1, PPIP5K2, BPNT1, FLAD1, ST3GAL4, HPD, LIPG, MCCC1, PRDX3, SDR42E1, HK2, NDUFA8, CYP51A1, DUOX1, SLC16A1, INPP5F, MPC1, GALNT6, STT3B, PTGES, SLC26A6, GALT, ABCC3, FADS1, HSD17B10, GMPPB, GPCPD1, HEXD, CHPF, CPT1C, CERS6, PI4KB, MT-ND6, PI4KA, B4GALNT4, ATP6V1H, AGPAT4, EPHX2, TK2, ACP5, ATP8B1, GPX4, ACER2, B4GALT5, MAOA, NDUFB5, ENTPD6, COX6A1, SLC51A, GPX8, TECR, ALDH9A1, HMBS, DBI, HADHA, CYP2E1, NDUFB11, APRT, CYB5R3, DHODH, NSF, SLC4A8, SLC25A21, MT-CO1, PGLS, SLC52A3, ATP6V1D, AACS, GGT1, PRDX1, NAGS, RRM1, DHFR, SLC27A4, ADCY6, AADAC, PIK3R1, ATP5MC1, MCCC2, RDH14, PI4K2A, SLC25A14, PYGL, ATP6V1C1, STS, SLC46A1, PGS1, ALDH18A1, NDUFB10, PPIP5K1, SLC25A26, PGM2, GAMT, GCH1, SACM1L, SGMS2, ACOT8, ME1, AK1, LAP3, MTR, UCK2, PFKP, ATP6V0B, GSR, FADS2, ABHD5, PIK3C3, MT-CO2, HSD17B7, HYAL3, NDUFB4, PAFAH2, ALG5, MYO5B, H6PD, UAP1, PANK3, PDE5A, CYC1, SLC35D2, SPTLC3, PGM3, CHST14, PMPCA, HIBCH, PLA2G6, PLCE1, MAT2A, ASAH1, SLC1A3, ACAT2, BCKDHA, DTYMK, NUDT12, B4GALT1, SLC35B2, GCSH, GPD2, DBT, NDUFS7, LIPE, NDUFS5, GPI, PTDSS1, SC5D, PRDX6, PIP5K1C, CRLS1, ATP5MGL, GOT1, PAFAH1B2, MDH1B, ASS1, NDUFB9, GMPS, NDUFA5, ELOVL7, TCIRG1, GPX3, CYP4A11, HPRT1, DMAC2L, DGKZ, PAH, SLC6A6, PHPT1, SLC2A9, SMPD4, DLAT, CTSA, ATP1B3, MT-ND5, PAFAH1B1, AK2, SLC1A5, ECHS1, PDE8A, ETFB, ACP2, NMNAT3, PTGS2, GLTP, COX8A, SLC25A13, COQ7, GLT8D2, CERS2, ADCY3, OGT, PON3, SLC27A6, NDUFA3, B3GALNT1, DECR2, LDHB, COQ6, HDC, ACO2, GLO1, PPA2, ASNS, GCNT3, NDUFB3, PFKFB2, UQCRFS1, ETNK1, ITPA, B4GALNT1, ACLY, ATIC, CTPS2, ALDH6A1, PTPDC1, GNE, ATP5F1E, SLC35A1, ADSS2, SLC12A7, SLC5A1, NDUFA10, GART, PLCD3, PLA2G4B, SLC29A1, PIKFYVE, PANK4, DHCR7, PLPPR2, GNPDA2, POGLUT1, SLC25A12, PLD2, SLC35C1, B4GALT3, VNN1, LBR, PFKFB3, CYB5R1, CERT1, OXSM, ATP5MG, MPI, PLCD1, IDH3G, DGKH, NT5C3A, ADCY7, PDE3B, SPR, SLC25A37, G6PD, CLYBL, ACAT1, GLRX, AKR7A2, CBR4, CMPK1, HMOX2, CTBP1, FASN, ALDOA, MAT2B, PTS, DLD, TPK1, SELENOI, PDXK, CANT1, NIT2, B4GALT2, POFUT3, NT5E, ACER3, PRODH, GLS, PAICS, MTMR14, CYP4F3, UST, THTPA, COX5A, ACACB, HMGCL, ACADM, GALE, SULT1A1, CHST11, AKR1A1, ALDH1A3, SLC1A4, IDH3B, FTH1, TKT, FNTB, BTD, PYCR2, MTMR8, ALDH3B1, FABP5, HMGCR, GALNS, SLC4A5, CHPT1, IDI1, ATP2B4, SLC19A2, INPP5A, SLC4A2, GALNT10, SLC9A2, CYB5D1, NDUFV2, PTGR3, ACYP1, SAT1, GNPDA1, ATP6V0A2, FUT1, PLCG1, NDUFS8, HSD17B11, ALG10, NAMPT, PDE7A, AK7, LHPP, PTEN, DEGS1, CHSY1, ITPK1, NDUFA1, ALAD, KHK, UROD
